Paper: PMC5763539 (part 1 of 2)
Source: Rummagene, which extracts columns of genes from supplementary tables. Genes are given as human symbols even where the study used another organism, and not in the table's order.

Column: 12918_2017_524_MOESM11_ESM.xlsx-Sheet1-Unnamed_1
Caption: be associated with Parkinson’s disease in public GWAS datasets (P < 1e-4, Additional file **11**)  List of 58 Parkinson’s disease-associated genetic variants proximal to the 407 DEGs. (XLSX 12 kb)
Genes (60): PSME2, RUNX3, TIMM10, HIP1R, ITGAM, TMEM204, CD27, IFI30, DECR1, PBXIP1, EEF1D, GBP1, MAP4K1, AGTRAP, PSME1, USP11, LMO2, NIPAL3, GNG10, KDM2B, LAX1, ATF6, LRRK2, RAB11FIP3, SNX10, IFITM1, CABIN1, SCARB2, RUSF1, USP36, FBXO6, RAI1, ZBTB20, IGF2BP3, FPR2, P2RY14, FBXL5, RASSF7, GBA1, MEF2D, NBN, SHISAL2A, FPR1, CHMP5, GLRX, GBP3, BST1, IRF9, SP110, UBASH3A, DUSP3, GMFG, IFITM2, LMNB2, LMNB1, REPIN1, TNPO2, ATP6V1D, CD19, GNG7

Column: 12918_2017_524_MOESM8_ESM.xlsx-dendritic_DEGs-Name
Caption: which 129 and 192 pathways were significantly enriched (FDR-adjusted P < 0.01, Additional file **8**)  List of DEGs and pathways in the meta-analysis of in vitro dendritic and THP-1 datasets, the DEGs shared with patient blood datasets, and the enriched MetaCore pathways from the shared DEGs. (XLSX 292 kb)
Genes (2468): EFNB1, SQSTM1, SRM, TOR1B, FHL2, SNX13, KIF3A, USP9X, COPS5, PSMB4, WAS, COA1, NEU3, CES2, SCO2, LEPROT, CD8A, SLC7A11, RPS3A, UPP1, ACAP2, CLSTN1, HMGA1, UBR5, SEPHS2, HEXA, STK16, SYT1, H2BC12, HIRIP3, GPR15, ADO, IQGAP2, ZNF710, NDUFA1, ZFP69B, LAT, SREK1, KYNU, UQCRC1, ARHGAP4, GNA13, EFCAB14, STK35, INPP4B, LST1, AP2A2, FNBP1, HNRNPDL, RALGAPB, KRT16, SULT1A2, CCDC9, DR1, CPQ, MPV17, ABHD5, MRPL3, MARCKS, EIF1AY, NDUFB7, ODF2, CSF2, CCL20, DCP2, RGPD6, FAM131A, TMEM41B, SRP72, CDH5, SP3, HIPK2, TACC2, NUDT21, COPS3, CYBA, GATB, GSTM1, MCM3, EIF3E, UBAC1, FAH, CLPX, RNF41, SF3B3, ENG, LASP1, SCG5, NASP, EVI5, OXT, NLGN4Y, PRPF6, HBD, CAPZB, ZBTB5, KIAA0586, FAM114A1, GALC, CKS2, MAN2C1, MICB, GPR171, ARF5, MBD3, CTR9, VGLL4, XPC, SLC35A1, GALNT10, LTA, RAB21, FCN3, PPP4C, HEXB, ZNF185, ACAT2, PCBD1, NSFL1C, SEMA7A, TMEM131L, RECQL4, PGM3, LAMB2, PUM2, MTG1, PAK1, RBM34, PPBP, AFF3, HINFP, PAIP1, EXOSC10, FBXO28, POPDC2, EXOSC2, DHX34, MAF, CYB5R3, EYA3, AHCY, ANGEL1, COASY, TIA1, TEX30, PRKDC, GTF3A, BCKDHA, HMGCL, SLC12A5, CYFIP1, FAS, SYN2, CPSF1, P2RX4, ST3GAL5, ADH5, ZNF274, TTLL4, CAD, FCN1, SND1, DAAM1, PSME3, SSRP1, RARS1, CYB5A, EXTL2, STARD8, NONO, BCAP31, GSTM4, ATXN10, DAP, DAZAP2, CHD9, SAP18, PDLIM7, VPS9D1, NCR3, TBC1D9B, SARAF, SIPA1, GTF2E1, TIMP4, GRK6, UBXN2B, DDX46, BBLN, IFT27, GADD45B, NFAT5, AFG3L2, FBXW11, ATP5MF, ZDHHC3, ATP6V1E1, RPS15, ATPAF2, MAP3K12, UBE4A, SLC35A2, MAD1L1, IRS2, BMP6, ZNHIT1, KCNJ6, GGCT, C3orf62, IFT140, FNTA, GATM, TNFAIP3, MEA1, JTB, HRH1, TGFBR2, KDM6A, CCT4, PTGS2, BORCS8-MEF2B, H2BC21, SYF2, CBLB, OPTN, PMPCA, SNX19, RECQL5, NISCH, LAMP3, ATIC, CEBPA, CASP9, PTGES, GSK3B, SYNJ2, EGR2, VHL, TFPI2, RAP1GAP2, BRCA1, GEM, NCAN, ARRB2, DGKD, ICAM3, KIF22, IL12A, DNAJC8, SRP9, MVP, CRLF3, HLCS, ENOX2, FBXO46, HGS, GPAA1, RFC2, TBC1D2B, TGFBRAP1, SECISBP2L, HGD, GCHFR, PARP4, RABAC1, SH2B2, BCKDK, ZNF510, HSD17B6, NCOA1, TRMT1, COMMD4, MXD1, CAMK2B, PDIA5, ATR, SDS, ANXA9, FOXA1, ATF2, TMEM123, EFNA4, GTF2A2, FKBP15, PUDP, TRIM13, METAP2, USP46, UGP2, GSE1, GTPBP1, IFNGR1, SLC18A2, RAB29, CD83, HTR2B, RGS1, CYP51A1, ASB1, MYL5, CDC14A, KIF21B, SLC5A12, NDUFS7, TSPYL2, HBA2, NRP2, TNPO2, FURIN, MTRF1L, DHX15, MRTFA, CTSO, STX11, SDHC, RAB3A, RAPGEF5, MTM1, GMFG, MPP1, ABCD3, ATP9B, SLC35A3, MICAL2, IL15RA, RNASEH2B, CTBP1, GRM7, RUNX1, CYP27B1, HLA-F, LLGL1, PTPRG, SLC22A1, HSD17B10, GPC3, TEC, IRF4, TAL1, ZNF165, SMPD2, VEGFA, CSNK2A1, ATG5, TASOR, UQCRQ, SELENOW, TAP1, CCDC86, TCEAL4, NR0B2, MSH2, PRKCQ, TOMM70, TBC1D22A, CLCN2, SAT1, PRPS2, POLR3G, KAT7, GFPT1, H3C10, CANX, MMP19, FCGRT, ZKSCAN4, APOBEC3G, CIZ1, CLIC4, SNRPG, INPP5A, TPST2, ARPC1B, DNAH3, CDK9, MAP1A, FAM149B1, CDK5, BBX, RETREG1, SUSD5, MR1, ZNF175, PCCA, MARCKSL1, PLXNB2, CORO2A, CAV1, TRAP1, NBPF1, CUL2, SLC30A4, STAT2, CDKN3, MSX1, TGIF1, RRP8, LMNB2, RWDD3, MXI1, APBA3, SOS2, TMSB4Y, ATP2B1, ABCF3, TRA2B, EXTL3, PNPLA4, KEAP1, ICAM5, VAMP8, NRAS, MORC2, SFN, IL9, SLC9A8, ZNF24, HLA-B, TNF, L3MBTL1, CA11, ZNF799, ARHGEF15, RPS3, GZMB, PDE9A, TCEAL1, PDXK, GGA3, CDT1, GSTT2B, EEF1A1, RFTN1, COX7B, PRMT3, CCPG1, TAF12, RFX2, PECAM1, USP12, SMG7, ARCN1, PI3, SENP5, DAPK3, ALPK3, MSMO1, RABGAP1L, TENT4A, CLEC10A, HBB, LOXL2, TMPRSS15, BMP2, TRIP6, GATA3, OLR1, MLLT11, TBCD, ZNF787, EIF4E2, CYP3A5, RIT1, PHC1, GAK, MNAT1, MYO10, DDR2, MAP4K1, ICOS, MTHFS, POLR3F, COBLL1, DNAAF11, IGFBP4, IL1A, F13A1, PVALB, NR2C2, PPP6R1, RAP2B, CHST10, GHITM, MPG, STARD7, PANX1, RFNG, RIPK2, PIK3IP1, SERPINB1, CHST2, FAM216A, RNF44, CUL4A, OSGEP, IMPA2, GLB1, CCL3, OVGP1, RAB14, DDX21, DNAJB6, IGF2BP3, DNASE1, MAPRE1, SLC6A12, TRAM2, PDE1B, RFX5, GAA, MLEC, CDK12, ITK, UNC50, MTTP, KCNAB2, MKRN1, COG2, ZNF146, VEGFD, RHOBTB1, TRAK2, EFCAB11, NUP160, LTN1, TIAL1, CASP6, MED6, KIF20B, MUTYH, TYMS, CTNS, ZNF10, RNF115, TAF2, PIAS3, RRP9, DUT, GNL2, LIMS1, ASIC3, HLA-G, KCTD12, H3C7, CDK3, ALDH9A1, ATP6AP1, ITGA5, TFDP1, CSF3, NDUFB1, PELP1, BTBD8, POLE3, FOXK2, RASA3, LAPTM4A, TUSC2, TM9SF1, RAD23A, MAMLD1, ITGB1BP1, BASP1, TST, MYO1C, ZBTB22, AHCTF1, TPST1, BAP1, PAPSS1, SNX4, TEP1, UQCRHL, RARRES1, XPNPEP1, CAT, MEIS1, CYTH3, RAB9A, VASP, CA5B, SULT1A4, HGF, BCL2L1, ZNF248, TRPM2, AKR1C3, ERCC1, PREP, CELF1, VCL, HLX, ZKSCAN3, MFNG, COQ9, UBR4, VENTX, EFNA1, NR4A3, ZMYM4, IL15, SDC4, PTPRM, PFKP, CNOT9, TOPBP1, HSPA4, WDR7, ERN1, CYP7B1, UBE2L3, VAC14, ABO, SLC30A9, PSMB9, TRIM33, HAAO, RPIA, GPATCH8, NUDT1, TRADD, AP3S2, ENTREP1, NDEL1, ETS2, TNFSF4, ATM, DYRK1A, CALU, MORC3, IFIT5, CRKL, KHDRBS3, FUCA1, HSPA13, KDM3B, SLC9A6, MRC2, LYPLA1, SSPN, MYO1F, ADAMDEC1, POLB, HR, NHP2, IGSF6, ANKRD46, RBM4, CCNF, ST18, CCN2, LRRC14, HELZ, GMFB, GTF2H3, BRCA2, UBL3, PHLPP2, MAN1C1, PSME1, SNAPC2, STX12, MAPK8, KIFBP, SATB2, SLC31A2, ZNF443, ANKLE2, SRP54, PTK2, IGFBP2, SDC2, GEMIN4, RAB11FIP2, HCLS1, MMP10, PMEL, CSNK2B, JUNB, RBM38, RLIG1, APPBP2, TBC1D9, ADRA1B, CD70, ATP1B3, PSMD9, CAND1, LSM6, F2R, IFNB1, HTT, AP3B2, DYNC2LI1, RHOB, CLIC2, CLINT1, DPYSL3, ARSA, RAPGEF2, THOP1, CDR2, KCTD20, TRAPPC3, APEX1, TANK, XIAP, PSMA5, SFMBT1, CYP4F2, TNFRSF9, CTSB, NID1, RBL2, EIF5B, UBE2J1, TARBP1, BTN3A3, RAB31, AKAP17A, TERF1, GSDME, EIF3B, ABCE1, FAM171A1, AKR7A3, IL32, MGMT, ADORA2B, RIOX2, PACS2, MAP2K5, AGFG2, DDX39B, CD38, RABL3, ADORA1, APOOL, ZRSR2, STUM, YIPF3, PLTP, STAT5A, NUP155, METAP1, TOMM7, IDI1, FNBP4, IPO4, C11orf58, NDUFS2, OXSR1, RELN, H1-2, F12, CAPN3, TM9SF2, TADA3, ZNF174, ETFB, TXNL1, VAV1, PMPCB, LPIN1, DUSP1, ZNF428, PTK2B, COX20, SLC20A2, KLF4, GPR20, BCR, PHKA1, INSIG1, MDC1, OSGIN2, GLT8D1, SOCS5, BLOC1S1, SFPQ, TOMM20, BCAR3, TXK, HYOU1, TMEM183A, PYGB, STXBP2, QSOX1, CDIPT, TNFSF9, ESYT1, ATP6V0A1, BIRC2, HLA-A, CDC42, RYK, METTL18, SLC1A3, RNF167, CXCL9, PTGER4, SPN, PWP2, MTCL2, TWIST1, TMEM179B, HIVEP1, DYRK4, ARHGEF6, BAX, PSMA3, ZBTB14, HS3ST1, ZNF410, KDM2A, KLF5, DELE1, LRRC23, SNRPB2, IFT20, TRIM2, SMCHD1, CCDC106, VASH1, IDH3B, SSR2, SMURF1, ZHX2, ENTPD3, B4GALT4, CXCL6, MAN2B1, PLXNA3, AFAP1, DNAJA1, FDX1, NDC80, ENPP4, COPS7A, BAG5, ANAPC15, CHRNB1, SERPINB2, EPRS1, ARHGDIA, ADSL, CPVL, ELF2, CYRIA, C2CD5, NCK2, SOCS3, RRM1, AQP6, DARS1, KIAA0040, PDHA1, AXIN1, GRAMD4, IL27RA, KCNE1, SPTAN1, BOP1, PCSK5, SOX13, PRPH, SNTB1, IPO8, FAM32A, NREP, CPT1B, CBX7, ABCG1, CFLAR, PSMD4, GABARAPL1, ECM1, IL3RA, ZSWIM8, LYN, VWA5A, PHC2, ZBED1, SPRY1, CDC37, ABCB6, ZNF230, CD99, KAT6A, TBCB, NCKAP1, SEMA3A, MAN1A2, ZNF154, TMEM47, ZNF254, TACC1, TAGLN2, H3C6, SLC19A1, SLC7A6, EIF3J, RASSF8, ABCB7, TRMU, TCP11L1, EMC2, ECE1, TGM5, UQCRC2, CXCL10, SH3BP5, LPIN2, SUPT4H1, SCAMP1, IMPA1, CSRP2, TAPBP, PIM1, ANXA11, KLK10, PPFIBP1, NFKB1, POLR3D, XAF1, LOX, ZNRD2, ANKRD28, AP1S2, EHMT2, AMY1B, LDAF1, AKT1, TSN, NPEPPS, GLUD1, CD96, NELFA, SLC13A2, DYRK1B, ZNF529, HSPD1, RING1, UROS, IFI16, ATP10D, DUSP5, JUP, BTG1, TLK2, MT1M, ASF1A, DFFA, INHBA, SPTLC2, TCEA2, H3C4, NAPA, MIPEP, IL1B, CLEC3B, GAST, PNPLA6, MTOR, P2RX1, SETX, COX5B, TRIM66, UBXN7, LPCAT1, NIPA2, OSR2, DPY19L4, METTL13, FES, MPP3, ATMIN, VCP, SREBF2, PYROXD1, FLI1, ITGA10, FBXL2, EPCAM, ZFAND5, RPGR, ERCC4, BCL7A, PDE10A, CLC, E2F3, AK1, ATF6, TRIM24, TRIM52, TSC22D4, BRF1, GLE1, CKS1B, RBM25, PIR, CAPG, URI1, PDGFRA, ATF3, PAK4, SGSM3, CEACAM7, HSPA1L, DCLRE1A, PPP1CA, BICD2, ROM1, HMGCR, PTDSS1, GPR183, DTNA, CPNE3, ZXDB, BST1, CCNB2, ITGA2, DTNB, PPARA, SMPD1, AMY2B, ZNF184, SEC61G, NECAB3, NCF1, TGOLN2, ZC3H7B, ATP5PD, PLS3, ARHGEF2, SEC22B, AIF1, KLF11, SLC49A3, TXLNA, TAF1B, CITED2, BTK, NFKBIL1, EIF2B1, APLP2, MAN2B2, SCAP, NDUFA2, EVI2A, PML, UST, PHB1, UBE3C, NNT, RNASE4, UTP25, ACTL6A, SH3BP1, KIF2A, ACADSB, BRD2, SLC25A5, CFB, PDHX, CRH, TTC9, TBL3, YWHAQ, MSL1, PPP2R5A, PTH, YES1, ERAP1, CENPB, PRIM1, CNOT3, NFE2L1, ZFP36, SKAP2, PANK3, PRDX2, ARHGAP33, HSPA1B, CRADD, SMNDC1, PVR, ELP1, RANBP1, CLP1, RNF40, TNC, RHOH, CLEC11A, HAUS7, OSBPL3, FCAR, TSR2, COX17, GNRH1, BIN1, NEDD8, NAP1L1, ZCCHC24, PKNOX1, NDUFA6, SS18, RAPGEF3, PSME2, MDH2, RERE, DGKQ, DCAF4, CD72, STX10, LPCAT3, RPL27, PLCH2, ZNF43, DHCR7, DUSP7, ABR, ACADVL, EPHB1, SLCO3A1, CASP7, CDKN1A, MT2A, IDH3G, MPHOSPH9, TRIM26, CST2, ARHGEF9, MKLN1, ANXA7, PTPN18, PIBF1, PRPF19, RHOBTB2, ESS2, APOBEC3F, NOTCH2, HIVEP2, LPCAT4, RHOC, ZNF264, KNTC1, HDDC2, GDE1, MGAT3, DOLK, RAD51C, PLPP3, HLA-DOB, LY86, BANF1, ORC4, DLG5, PLA2G15, RBM42, TRIM25, OSTF1, NXPH3, DPYS, ATP5MC2, CNTRL, WASHC4, ADNP2, AQP3, RND1, PES1, CLSTN3, CLDN9, NFKBIA, CCP110, SNX1, R3HCC1L, RPL10A, DDIT4, ZBTB48, MAPK14, STX6, TCTA, CLOCK, SHROOM2, JAK1, PPP1R7, LFNG, MINPP1, KBTBD2, CEP170B, ANKRD36B, CSF2RA, NAGPA, CHRFAM7A, MUC1, TSPAN2, PARP1, SLC24A1, AIFM1, GRK4, CYTH2, TAX1BP3, TRIOBP, ZNF280B, FRYL, TYRO3, MSH5, MTCL1, RPGRIP1, GP1BA, HDC, TUBA4A, ORAI2, CHRNA7, MIOS, TBCC, BTG3, CHN2, STK38, MID2, NCKAP1L, AK4, GPD2, AK2, CRELD1, TAGLN, TFAM, MTRR, PLCG1, TCF12, HHEX, CCND1, MGLL, UBE2E3, CDK13, NBN, IKBKG, BARD1, NRG2, OPRL1, CXCL1, CDH1, ZC3H14, PCCB, PPRC1, FOXN3, LSM3, AKAP10, CD2, RBFOX2, CAMK1G, DDX52, GTF2A1, XPO6, RCN1, PPP1R15A, LILRA3, IL33R, TAP2, DNM1L, RND3, RALGPS1, HLA-DMA, CBFB, USP15, KRT10, CYP4B1, TDRD7, NFYB, CAPZA1, PCSK7, HDGFL3, MDH1, PTP4A1, KCNK3, SNAPC5, IL12B, ATP5MJ, ZMYND11, GNG4, DPYD, AP1B1, FAM120A, CALCR, FERMT2, RHOA, GOT2, TEX261, PPM1F, RAP1A, CNOT2, RNFT2, HOXD3, CACNG1, DDX49, NUP62, BRD8, SLC2A1, RFC1, PRDM2, DDI2, SNUPN, IFNG, MTHFD1, CBY1, DLG4, RGS10, CSK, WDR37, SC5D, ICAM1, PRKG2, SERINC3, KCTD2, BCL3, TARP, LSS, HPRT1, ZXDA, AMOT, TRAM1, SET, TNFRSF1B, BCL2, NAMPT, AATF, EIF4EBP1, CCL22, PPP1R2, TOP2B, GRK2, RPUSD2, DAPK2, BCL2A1, SLC33A1, LEPROTL1, FNTB, BTBD3, R3HDM1, ZC2HC1A, HCRTR2, DCUN1D4, NSDHL, MAZ, ZEB1, CD80, THAP11, MPST, EEF1B2, GMPS, B4GALT3, NFE2, RTL8C, H2AC19, MTR, GK, CCL17, MXD4, BCL2L11, GGCX, NMT1, H2AC18, CMTR1, IRAG2, HDGF, TUBB, ABCF1, PRKACB, ZNF415, TSC22D1, EZH1, CREB3L2, COL4A2, STT3A, POLR2H, NOC2L, CRYBG3, BEST1, ATG9A, HCCS, ARFGEF2, INPP5B, ERF, MIA3, LY75, MDK, CPA3, ALOX15B, TMEM11, TOX, GRK5, TLR5, MTUS1, MAOB, RGPD8, SH2D1A, EVI2B, MELTF, LTA4H, DNMT1, PDGFRL, DNM1, ATP6V1C1, TMT1A, SPR, PRKAB2, LMNA, RASGRP2, ZNF177, CEP43, ARB2A, ZNF143, PLA2G4C, SCD, ACE, IL18RAP, CEP250, RAB4A, HACL2, CTIF, FOXN2, IRF1, ADGRG2, SCRIB, PTPN2, CLUL1, WSB1, MYO6, RNPEP, MTCP1, LILRB2, CCDC28A, KIF5B, MCAT, HACD2, SERP1, ZNF189, DPY19L1, PSKH1, PDE4B, G3BP2, AP2M1, RBM12, SYT17, SETD2, LIAS, MIEF1, HMGN2, SPHK2, GFRA2, B4GALT6, GPM6B, MARK2, PLPP1, SART1, RGS20, LYST, CALCRL, EED, ACSL1, NXT2, C1orf216, ATP6V1D, RIDA, GUK1, EIF2B5, EDEM1, TTK, CDA, DRAP1, LMNB1, KIR3DL1, ETV6, PRAME, ADTRP, SUN2, ALDH3B1, CIRSR, TP53I3, STK3, CTSF, DGUOK, NR2F6, ACTR2, FANCG, CXCL8, SORD, ITPR3, RRP1B, EGR4, RNMT, RRS1, PUM3, LSM14A, RAB32, LRP3, BAD, SNRNP27, DCTN6, HP, HTRA1, KAT5, MED13, PKD1, BSCL2, ARL2, PRKCA, GSS, GADD45A, KAT8, CIAO1, NPHS1, GCM1, TPM4, TSFM, RPS8, SLC46A3, GBP1, CEBPZ, HADHB, CLK3, PAFAH1B1, ACOT13, RP2, RELB, FASTKD2, LDLRAD4, PRF1, ZNF35, EGR1, CSF3R, VLDLR, MFAP1, JCHAIN, NMB, POU2F1, RPS18, TSPO, KAT6B, SCP2, WBP1L, USP4, PLAT, TXNDC9, DNAJB4, CSNK1G2, ATP5PO, AGTPBP1, FSCN1, CYTIP, EPB41, SIK1, ARHGAP26, BET1, ABTB2, WFS1, IGF2R, ZBTB43, MINAR1, DSC2, SDF2, NOTCH4, DDX10, PHF20, STX8, DIP2C, TBKBP1, ANKS1A, COX11, MDN1, NINJ1, STX3, IFI35, CUL1, TNFSF14, FZD2, HMGN3, PTPN1, SIGLEC6, SEMA6A, DOK2, SEC61B, DNAJB9, RBM3, GNAI2, ALG13, XPNPEP2, EIF3F, SLC25A44, PPID, COL4A1, MRPL58, IL24, MCL1, HTRA2, ARHGAP32, CCL19, PHACTR1, EIF4A3, SIRPB1, ZC3H4, C1S, P2RY11, FAM91A1, IDH2, CDX2, FADS2, SLC67A1, ELOA, DENND5A, NACA, ADM, TFPI, ARID5B, PRKCB, VPS45, NCOA3, BAMBI, UGCG, ESPL1, MKNK1, CEP164, SMARCA2, MZF1, ISCA1, GUCA1A, FKBP8, ANXA6, ZNF592, COX6A1, SMPD4, ZNF263, ERCC3, GTF3C2, PPAT, PTPA, PPIC, PKN2, TIMM17A, LAPTM4B, SCN1B, BPTF, SLC22A5, CD2BP2, ITGA4, CGGBP1, PRKAR1B, ARHGEF12, MBL2, COG4, C17orf75, GOLGA8A, GCOM1, ZFPL1, SELL, BMI1, DUSP4, NEK9, PDGFRB, PDCD6, ENDOU, COG5, SCCPDH, GRINA, MPZL1, RGL2, TRIM3, CCNB1, IL6R, ALDH7A1, CABIN1, PMVK, ITGAE, CTSK, RAB33A, MOB1A, FMNL1, LRRC32, ATP2A3, ALDH3A2, ACVR1B, HSD17B4, BLTP2, ZNF282, PLAU, GANAB, SUPV3L1, RABIF, LDHA, PTPRA, CCL5, RASSF1, TPP1, CBFA2T2, SNU13, CAST, ZNF593, PAK2, GATD3, RBMS1, REM1, RPS13, PHB2, CDK10, MTHFD2, PMS1, SH3GL1, PLAG1, TJP3, PTPN22, ARMCX6, PMAIP1, HDAC3, CDK7, MACROH2A1, SLC6A6, CES1, PTPRK, CCT5, CTRL, INPPL1, GIT2, FPGT, AKAP11, PBX2, HNMT, TGFBI, POLR2G, TSLIG3A, IRF2, PRRG2, APOBEC3C, EPHB6, SMG1, DPF1, CCZ1, MAPRE2, PDHB, RPSA, HSPA6, SLCO2A1, TOPORS, SLCO2B1, PGRMC2, PSMD14, RHEB, SLC25A14, MAP3K13, TKTL1, SAMM50, NUP210, TBX19, IKZF1, HCRTR1, ATP11B, PDXDC1, ASTN2, INSM1, LCOR, KDM4B, RRAD, CACTIN, ACAT1, PIK3R1, MAPK13, PNMA2, RAP2A, RNF113A, FAM76A, KLF6, KCNQ1, APOM, RNF13, BIRC3, TNFAIP2, AP3B1, SQLE, SLA, DGCR6, SNX17, ACTR1A, MFN2, ACOT8, TSG101, PSMD13, ATRN, CPEB3, PDE4A, ZFTRAF1, KTN1, SEC63, PITPNB, PSPH, PTBP3, ABI1, DGAT1, CNPY2, PLCD1, PCYT2, GSTM2, ELL, APAF1, RPP38, AGL, P2RY10, PRAF2, ZWINT, TRAF1, INPP1, DCAF7, NOAZFP, CCNA1, LTB, ZER1, RPN1, CASP3, NET1, TRAPPC8, IDH1, CD5, SLC7A8, SUCLG2, ASGR1, SAP30, SNRPD1, PPP3CC, RNF144A, PRDX6, MAST3, EZH2, ST13, WARS1, IDH3A, RTCA, ERCC5, CHST3, RPS6KA4, ALKBH1, AFF1, KCNN1, MAP3K5, RYR1, C6orf47, AHDC1, CDC42BPA, TNFAIP8, SNN, FLOT1, ARAP2, SLC1A2, MVK, CRY1, CADM3, PARP2, SFSWAP, KSR1, OSBPL8, TIMELESS, FEV, PRSS23, PRNP, ZNF354A, PKIA, TRIP10, RAB11FIP5, ZMIZ2, ATP5ME, ABI2, ARL17A, HSPA1A, B3GAT3, SERPINE2, FOXM1, GPR107, KAT2A, YIF1A, ACAP1, CD33, MBD4, KIFAP3, DEPP1, R3HDM2, ZBTB18, ZNF197, TP53, ZC3H15, GPA33, ARPC1A, BMERB1, TAF1C, LEPR, PRG2, CD40, RBM15B, FEZ2, PODXL, GOLGA1, PRCP, NDUFB3, MCF2, POLR1C, PIAS1, ZNF217, CFI, CHD4, POU2F2, ERGIC3, TAF4, SLIT1, ADAM9, VEZF1, SFXN3, AQP9, CD86, EIF3K, TEF, FAM3A, GPD1L, REEP5, TULP2, TCFL5, ITGB3, RRAS2, AIMP2, TMEM97, FGF18, LIG3, ITGAX, MYH10, FARP2, KARS1, STK4, AKAP1, PIGH, NDUFS8, TMEM59, ARMCX2, CENPC, AVPR2, TFDP2, ZNF211, GAS2L1, PTAFR, MAP4K2, SEMA4F, IL7R, ACOX1, THOC1, FBXL14, CUX2, DBP, HADH, CBX6, DOLPP1, TERF2, AUTS2, SPOP, SH3BP2, SMC1A, CCL1, ZFHX2, COL9A3, BRD3, SYPL1, PTHLH, ST6GAL1, PLXND1, SLC38A6, NCSTN, DBI, LONP2, YLPM1, CBR4, ECHS1, ATOX1, PNRC1, FASTK, NDUFB8, GTF2E2, PLAAT4, SLC20A1, AGA, NDUFS1, UBD, CUL4B, PTK6, PIP, EIF4G2, DOCK1, MEGF6, AKR7A2, SOAT2, NFKBIB, PRPF3, MEGF8, FUT4, CEACAM8, WSCD1, CFP, OFD1, CYB561D2, ZNF646, IL1RN, LMAN2, ZBTB11, PPP6C, XYLB, SRSF8, PDE6G, YTHDC2, CDKN2D, ZNF148, GLCE, SRGAP3, IL18R1, COL9A2, ZNF467, PCNX1, ZFX, YJU2B, SZRD1, MATR3, GCH1, DDX23, YARS1, IARS2, GJA4, YME1L1, CALCOCO1, TRIP4, PHKA2, CLDND1, OAT, SCRN1, ZW10, FBXO7, RUNX3, NOL7, ALG3, PAFAH2, SLC1A5, FRAT2, RPL32, NFATC1, ORC5, GOT1, PHLPP1, GGH, HNRNPK, CFH, PIK3C2A, SPAST, ARF4, CAPZA2, CAMK2G, WHAMM, RPL35, TECR, RCBTB2, RBBP7, PLOD1, LSR, TMEM109, SYK, PTGS1, METTL1, R3HCC1, YWHAZ, ARHGEF11, LANCL1, NAA10, HMGN1, THOC2, MPHOSPH10, INPP5E, ARK2N, LPP, RGS6, ITGB8, NDUFB5, SLC2A5, NDUFAB1, TESK1, RAP2C, MATK, STIP1, ROBO1, GALK1, ZMPSTE24, TEAD4, MSL3, PRICKLE3, TRIAP1, ZNF674, KPNA5, SGCE, MAP1LC3B, MBP, SUOX, SYCP2, MICU2, SNAP25, DNASE1L3, DPM1, NCF2, RPSA2, FAM8A1, RNF6, TPM1, ARL6IP1, ABHD14A, SLAMF1, CD34, DOT1L, RAB22A, DCAF8, PRP4K, CAPN11, MTMR11, ARID3A, PPP3CB, AASDHPPT, STAT4, PARK7, TLK1, CDK17, SP100, CNOT4, IRF9, SRRM1, BRPF1, VRK2, CD58, LSM5, SERPINI1, HADHA, ADAM15, ALDH5A1, RAB28, ADAM10, SNX27, TFRC, AP4E1, TMEM147, KDM4C, SARM1, FGL1, UCK2, TRAFD1, UNC119, ZMYND8, TRIM32, TSC22D2, CCT8, UTP18, TAF10, PSTPIP1, PPP3CA, N4BP2L1, PPP2R1B, PCBP2, NUCB1, CCR7, SRSF9, CREB3, KDM4A, GSTT2, STK17B, BCL11A, FNBP1L, CHRNA1, SPRR1A, ADRM1, ST3GAL2, TRAF6, SLC4A4, SSX2IP, ZNF22, OXA1L, NPM3, TYMP, DNM2, SPAG1, PPOX, CPSF4, HOXB2, YBX3, USPL1, NPY5R, PLCL2, ZNF202, QTGAL, PSMB2, LYSET, SMIM8, PPP1CC, ANKRD17, BTN2A1, IZUMO4, MYO18A, CHST7, RBP1, CRK, DUSP10, TRDMT1, TXN2, DOCK2, CDV3, ANKRD36C, CCT6B, GIGYF2, ST6GALNAC2, LRRC8B, REV3L, EBNA1BP2, ZNF140, ARHGAP19, RB1, PRKD2, IL10RA, KIFC1, MAL, GAS1, HSPA9, NME1-NME2, KIAA0232, ZNF804A, OPA1, CYP27A1, POLA2, DGCR2, STAB1, NDUFA5, ME3, GPI, ZFYVE16, NR4A2, BLMH, NPHP4, PDZK1, ST8SIA1, ZNF133, CLTC, PSMC3, OPHN1, PDX1, NUMB, NR6A1, PSMA4, ARL3, ATP6V1H, NAGA, JRKL, MMP3, IDO1, SKI, MAPK11, PSMC6, PTPN11, UCHL3, MYL12B, PRKD1, MGAM, REL, CST5, TYK2, AP3D1, SLC4A8, PCGF2, COX6B1, SSBP1, TBXAS1, NDUFS3, SPRED2, CYLD, GNG5, GLG1, UBAP2L, RXRB, ZSCAN9, ABCC10, YARS2, MRPL12, MET, TMX4, THEMIS2, DMWD, POLD1, PFDN6, HNRNPAB, SRSF1, PAM, TM4SF1, SLC22A14, ATF5, APRT, SPINT1, HRK, GUCA2B, SHOC2, MCF2L2, CCNT2, TERF2IP, KHSRP, GDI1, LMAN1, REPS2, NDN, EIF2B2, MAPK6, LAS1L, FOXC1, HAT1, NECTIN2, SFTPD, TK2, PPIE, CUX1, DNAJC4, MMP7, LRP8, MEGF9, BNIP2, NTHL1, OGA, ACSM3, DHX29, NEU1, RBBP8, CST7, S100A3, SEC14L2, TSTD2, CCNE2, IL4R, MTX2, PRKAA1, RANBP6, MAN2A2, GLS2, GTF2F2, ATP7A, SYMPK, FARS2, DDOST, NFATC3, EIF4G3, ADAM12, PEPD, SLC17A7, LDHC, TUBB2B, STAR, ZBTB24, ARC, UBA3, RASSF7, DNPH1, ZNF136, FXR2, TRIB2, B3GALT4, DPP4, HOMER3, NUDT3, SEC23IP, VTI1B, G0S2, DDX28, ADORA3, HMGCS1, GNPAT, P2RY2, FHIT, ADAR, RTN4, KATNB1, RFC4, NFKB2, AZGP1, NLE1, SRSF10, GNA11, ZBTB17, CLIP2, TGFBR3, AGPAT2, NDUFS5, SRPX2, DAZ4, PCNX4, RBBP4, DGCR6L, DNAJC24, MPI, GATAD1, PJA2, ATP8B3, LITAF, AHNAK2, CA5A, FMO5, CCDC22, RPL37A, ELMO1, GREM1, SF3A3, BACH1, BLVRA, SACS, CNN3, QDPR, RGS14, GZMA, TBL1X, DIXDC1, SMARCD1, MAGEA11, RPL22, SULT1A1, FTH1, DHRS1, TSPAN3, PA2G4, LRP1, CDC42EP4, E2F2, ZNF160, PPP2CB, POT1, TCERG1, GGT5, CTNNAL1, ITGB5, RNASE2, TLN1, CHRNA2, PAQR3, CORT, DIDO1, PGD, MLLT10, FCGR3B, PSMD10, TUFM, AGAP2, ANP32B, TUBB2A, P2RX7, STAC, EPN2, ESD, ATP5F1D, NECTIN3, MRPL9, STX1A, DAGLA, DUSP11, TUT4, MEN1, PIN1, AIRE, CARM1, PTPRE, CTSC, GPKOW, ARHGAP25
